Paper: PMC13794720
Source: Rummagene, which extracts columns of genes from supplementary tables. Genes are given as human symbols even where the study used another organism, and not in the table's order.

Column: v1.xml-Table_1-target_gene
Genes (6): CCL24 CCL3L1 LDHA SLC16A1 SLC16A4 TRIM22
